Paper: PMC5659283
Source: Rummagene, which extracts columns of genes from supplementary tables. Genes are given as human symbols even where the study used another organism, and not in the table's order.

Column: v1.xml-Table_1-Molecule
Genes (19): TOP2A, CHEK1, FOXO1, MCM2, PTPA, SPRY2, PBK, GSK3B, CDK2, MAP2K7, KIF11, RAD51, DLG1, RSL1D1, RPA1, RB1, CDK1, EP300, CHFR
